Paper: PMC11472055
Source: Rummagene, which extracts columns of genes from supplementary tables. Genes are given as human symbols even where the study used another organism, and not in the table's order.

Column: dsae028_suppl_supplementary_figures_s1-s5_table_s1.docx-0-Gene
Genes (16): ANKRD35, ASIP, C6orf132, FRAS1, HELZ2, OR1F1, POLD2, RBP3, SERPINA5, TRIM11, VASP, VPS13D, WDPCP, ZC3H12C, ZDHHC3, ZNF530
